Paper: PMC2910370
Source: Rummagene, which extracts columns of genes from supplementary tables. Genes are given as human symbols even where the study used another organism, and not in the table's order.

Column: v1.xml-Table_2-Antibody
Genes (6): EMX1, GAP43, GFAP, NFIA, SIX3, ZIC2
